Paper: PMC6414679 (part 1 of 3)
Gene lists read by software from the paper's tables and supplementary files (Rummagene). Names were converted to human gene symbols, whatever the organism studied; row order is not kept.

Column: 41598_2019_40787_MOESM3_ESM.xlsx-A-Gene_Symbol
Caption: genes significantly differentially regulated (P ≤ 0.01) after acute RE (Full List Suppl. File **3A**)  Suppl. File 3
Genes (1794): AADAT AAGAB AAK1 AASDH ABCA12 ABCA5 ABCA8 ABCA9 ABCC10 ABCC2 ABCE1 ABHD16A ABHD2 ABHD3 ABHD5 ABL2 ABRA ABRAXAS1 ABTB2 ACCS ACIN1 ACSL4 ACSL6 ACTN1 ACTN4 ACTR5 ACVR1 ACVR2A ACVR2B ADA ADAM15 ADAM19 ADAM20 ADAMTS18 ADAMTS4 ADAMTS9 ADAP2 ADCY3 ADH1A ADH1C ADM ADRB2 ADSL ADSS2 AEN AFAP1 AFF4 AGBL5 AGK AGTR1 AHR AIG1 AKIRIN2 ALDH1A3 ALDOC ALKBH4 ALPI ALPL ALS2CL AMD1 AMIGO1 AMPD3 AMT ANAPC16 ANAPC4 ANGPT1 ANGPTL2 ANGPTL4 ANK1 ANK3 ANKFY1 ANKMY2 ANKRD1 ANKRD37 ANKRD40 ANKRD46 ANKS1A ANKS6 ANO10 ANO9 ANXA11 ANXA2 AP1AR APAF1 APCDD1 APLN APOBEC2 APPL1 APPL2 AQP3 AQP9 AR ARC ARF4 ARHGAP17 ARHGAP18 ARHGAP21 ARHGAP28 ARHGAP32 ARHGDIA ARHGDIB ARHGEF2 ARHGEF25 ARID3B ARID4A ARID5A ARID5B ARK2C ARL5B ARL6IP4 ARL8B ARMC8 ARMC9 ARPP19 ARRDC3 ARRDC4 ARX ASAP1 ASB15 ASB5 ASH2L ATF1 ATF3 ATF4 ATF6 ATF7 ATF7IP ATF7IP2 ATG4C ATM ATP11B ATP1A1 ATP1B1 ATP1B2 ATP1B3 ATP1B4 ATP2B2 ATP8B4 ATXN2 ATXN7L2 AVIL AVPR1B AXIN2 B3GNT5 B4GALT1 B4GALT5 BACH1 BAG3 BAIAP3 BAZ1A BAZ2B BBS2 BBS4 BCAR1 BCAR3 BCAS3 BCDIN3D BCL2L13 BCL6B BCL7B BEND5 BEST3 BET1 BHLHE41 BIRC5 BLCAP BLM BMP2K BMP5 BRIX1 BRWD1 BSPRY BTG1 BTG2 BTN2A1 BTN3A1 BTN3A2 BTN3A3 BUD13 BYSL BZW1 C11orf58 C14orf39 C14orf93 C17orf75 C19orf12 C1GALT1C1 C1QTNF2 C1orf198 C2CD4B C2orf69 C3orf52 C4orf33 C8G C9orf72 CA4 CACHD1 CACNA1S CACNG1 CALCR CAMK1G CAPN2 CAPS CAPS2 CASP2 CASP4 CATSPERE CBFA2T2 CBFB CBLB CBLL1 CBY1 CCDC110 CCDC112 CCDC117 CCDC136 CCDC28A CCDC51 CCDC62 CCDC66 CCDC97 CCDC9B CCL11 CCL2 CCN1 CCNL1 CCNL2 CCR1 CCT2 CCT6B CD14 CD164 CD34 CD38 CD55 CD58 CD63 CDC16 CDC37L1 CDC6 CDCA7L CDK17 CDK4 CDK5RAP3 CDKN1A CDKN1B CDKN1C CDNF CDO1 CEACAM1 CEBPD CELSR2 CEMIP2 CENATAC CEP120 CEP164 CEP192 CEP41 CEP85 CEP95 CERT1 CES2 CETN3 CFL1 CGA CH25H CHAC1 CHAC2 CHAMP1 CHD1 CHD6 CHD7 CHD8 CHGB CHMP1B CHMP2A CHMP4B CHORDC1 CHST13 CHST15 CHST3 CHSY1 CHSY3 CHTOP CIRSR CISH CITED2 CKS2 CLASP2 CLCF1 CLCN1 CLDN12 CLEC2B CLIC1 CLIC4 CLIP1 CLMN CLTC CLTCL1 CMKLR1 CMTM2 CNKSR3 CNN1 CNN3 CNNM4 CNOT12 CNPY4 CNTLN COA1 COG7 COIL COL4A1 COL4A4 COPS3 COPS7B COPZ1 COQ10B CORO1C COX19 CPAMD8 CPEB4 CPNE8 CPO CPT1A CRADD CREB1 CRHBP CRIM1 CRISPLD2 CRK CRY1 CRYGA CRYZL1 CSF1 CSF3R CSNK1D CSRNP1 CSRNP2 CSRP1 CTCF CTDSP1 CTDSP2 CTNNA1 CTPS2 CTR9 CTSO CTTN CUL9 CUTC CX3CR1 CXCL1 CXCR1 CXCR2 CXXC5 CYP17A1 CYP1B1 CYP2E1 CYP4X1 CYSTM1 CZIB DAAM1 DAB2 DACH1 DAGLB DBN1 DBP DCAF7 DCDC2 DCP1B DCPS DCUN1D4 DDIT3 DDIT4 DDR2 DDX21 DDX39A DDX3X DDX3Y DDX41 DDX5 DEFB123 DENND2C DENND4A DEPDC7 DET1 DGKD DHPS DHRS1 DHRS12 DHRS7B DHX33 DIAPH1 DIMT1 DIO3 DIPK1A DIS3L DISP1 DIXDC1 DLG5 DNAAF10 DNAJA1 DNAJA4 DNAJB4 DNAJB5 DNAJB6 DNAJB9 DNAL4 DNHD1 DNM3 DOC2B DOK7 DOLPP1 DOP1B DORIP1 DOT1L DPF2 DPF3 DPY19L4 DPY30 DRAM1 DRC2 DRC8 DROSHA DST DTNBP1 DTX1 DTX3 DUS4L DUSP11 DUSP14 DUSP16 DUSP2 DUSP5 DUT DVL3 DYNLRB1 DYNLT3 DYRK1A DYRK2 DYRK4 E2F3 EAF1 EAPP EBAG9 EBF1 EBF3 ECE2 ECHDC2 EDEM3 EDNRB EEIG1 EGLN1 EGLN3 EGR1 EGR2 EHMT2 EIF2AK3 EIF2B4 EIF2D EIF3L EIF4A3 EIF4E EIF4ENIF1 EIF4G2 ELF2 ELK1 ELL2 ELOVL5 ELP4 EMCN EML4 EMP1 EMP3 EN1 ENAH ENOX2 ENTPD5 ENTREP1 EPB41L1 EPDR1 EPHB1 EPHX2 EPS15L1 ERCC4 ERI2 ERLIN2 ERMAP ERMP1 ERRFI1 ESR1 ESYT3 ETAA1 ETF1 ETS2 EXD2 EXOSC10 EXOSC8 EXTL2 EYA1 EYA4 F2RL3 FAABTP FABP3 FADS3 FAIM FAM107A FAM110B FAM111A FAM117A FAM117B FAM124B FAM13C FAM168B FAM186B FAM20C FAM217B FAM241A FAM50B FAM76B FANCG FASTKD3 FBXL22 FBXO11 FBXO3 FBXO34 FBXO7 FCGR1A FCGR2A FCN3 FCSK FEM1B FERMT2 FEZ1 FFAR2 FGR FHOD1 FIGN FILIP1 FILIP1L FIP1L1 FIRRM FJX1 FKBP5 FLNB FMO2 FNBP4 FNDC3B FNIP1 FOS FOSB FOSL1 FOSL2 FOXN2 FOXO1 FPR1 FRA10AC1 FRAT1 FRMD3 FRMD6 FRMD8 FRS3 FRY FSD2 FSIP1 FSIP2 FSTL3 FSTL4 FTL FUCA1 FURIN FXYD6 FYTTD1 FZD4 GAB1 GABARAPL1 GABRG2 GADD45A GADD45B GADD45G GALK2 GALNT3 GALT GASK1B GATAD2A GATAD2B GBF1 GCC1 GCLM GDF10 GDF5 GDPD3 GEM GET1 GFPT2 GGCX GIN1 GJA1 GK GLCCI1 GLCE GLUL GMFG GMNN GNA13 GNAT2 GNPDA1 GOLGA1 GOLGA4 GOLGA8A GOLPH3L GPATCH1 GPATCH8 GPLD1 GPRASP1 GPRC5B GPSM2 GPX3 GREM1 GRTP1 GRWD1 GSDMB GSDME GSK3B GTF2E1 GTF2IRD1 GUCY1A1 HAPLN3 HAS3 HAUS3 HBB HBEGF HBP1 HDAC4 HDAC9 HEATR1 HEATR5B HEATR6 HECTD2 HES4 HEY1 HEYL HGF HIF1A HIF3A HIGD1A HIPK2 HK2 HLA-DMA HLA-DMB HLF HMCN1 HMOX1 HMX2 HNRNPA3 HNRNPAB HNRNPD HOGA1 HOMER1 HOXA13 HOXC13 HOXC8 HOXC9 HPRT1 HPS4 HPS6 HS3ST5 HSD17B11 HSH2D HSP90AA1 HSPA5 HSPA6 HSPB8 HSPD1 HSPH1 HYI HYLS1 ICA1 ICOSLG ID1 ID3 ID4 IDH3A IER5 IER5L IFI16 IFITM2 IFITM3 IFNGR1 IFRD1 IFT172 IFT27 IFT52 IGF2BP3 IGF2R IGIP IGSF6 IKZF2 IL12A IL12RB1 IL17D IL1B IL1R1 IL22RA1 IL33R IL4R IL6 IL6R IMMP2L IMPDH1 ING5 INO80C INPP5B INPP5E INSIG1 INTS3 INTS6 INTS8 INTS9 IP6K2 IPO13 IPPK IQCN IQGAP1 IRAK1 IRF1 IRF2 IRF2BP2 IRGQ IRS1 IRS2 ISLR ITGA2 ITGA5 ITGB3 ITM2C ITPR3 ITPRIP JAG1 JAGN1 JAM2 JKAMP JMY JOSD1 JUNB KAT2A KAT7 KAT8 KBTBD4 KBTBD7 KBTBD8 KCNA7 KCNIP2 KCNJ2 KCNK3 KCNK6 KCNMB4 KCNQ4 KCTD13 KCTD18 KDM1A KDM2B KDM3A KDM3B KDM4A KDR KIAA0040 KIAA0232 KIAA0319L KIF25 KLF10 KLF2 KLF4 KLF5 KLF6 KLHDC1 KLHL10 KLHL13 KLHL21 KLHL22 KLHL31 KLK7 KLKB1 KPNA1 KPNA2 KPNA5 KRCC1 KY L3MBTL1 L3MBTL4 LAMA3 LAMA5 LAMC1 LARP4 LBX1 LCAT LCMT1 LCN6 LCOR LDB1 LDLRAP1 LEAP2 LENG8 LETM1 LGALSL LGI1 LIMS1 LIN37 LIN7A LIN7C LIPG LITAF LIX1L LLPH LMCD1 LMOD1 LMTK2 LONRF3 LPIN1 LPL LPXN LRIG2 LRP6 LRRC17 LRRC37B LRRC41 LRRC52 LRRC66 LRRC8B LRRTM4 LTBP1 LXN LYG1 MACO1 MAFF MAGED2 MAGEF1 MALL MAMDC2 MAML3 MAMSTR MAN1B1 MAN1C1 MANBA MAP1LC3B MAP3K14 MAP3K4 MAP3K6 MAP3K8 MAPK1IP1L MAPK6 MAPKAPK5 MAPRE1 MARCKS MARCKSL1 MARK1 MARS2 MAST2 MAST4 MAT2A MB21D2 MBD5 MBD6 MBLAC2 MBP MCCC1 MCTP1 MDC1 MECP2 MED12 MED14 MED23 MED26 MED30 MEIS1 MEOX1 MEOX2 METTL1 METTL17 METTL5 MFGE8 MFHAS1 MFNG MFSD11 MFSD8 MGAT3 MGST2 MIA2 MICALL2 MIDN MKNK2 MKRN1 MKRN2 MLH1 MMP3 MMS19 MOAP1 MOB3A MPRIP MPZL2 MRI1 MRPS34 MRTFB MSANTD4 MSI2 MSN MSS51 MSTN MT1E MT1F MT1G MT1H MT1M MT1X MT2A MT4 MTA3 MTBP MTCH1 MTHFD1L MTMR4 MTRES1 MTRFR MTTP MUS81 MUTYH MXD1 MYC MYCT1 MYD88 MYF6 MYH10 MYH9 MYO10 MYO1B MYO5C MYOF NAA15 NAB2 NADSYN1 NAMPT NANOG NAP1L5 NBEA NCALD NCAPD2 NCOA7 NCSTN NDEL1 NDRG1 NDRG3 NECAP2 NEDD4 NEDD9 NEO1 NET1 NEURL4 NFAT5 NFATC2 NFIB NFIL3 NFKBIA NFKBIZ NFXL1 NFYA NIF3L1 NINL NIP7 NIPA1 NIPAL3 NKX3-1 NLRP9 NME3 NNMT NOL10 NOLC1 NOP14 NOP16 NOP2 NOP58 NOS3 NPC1 NPHP1 NPPA NPRL2 NPTX2 NR1D2 NR3C2 NR4A3 NRBF2 NRIP1 NRIP3 NRN1 NSD1 NSD3 NSFL1C NSL1 NSUN6 NT5DC3 NTF3 NUDCD1 NUDCD3 NUDT4 NUFIP2 NUP210 OBI1 ODAD4 ODC1 OLFML1 OLFML2B OSBP OSBPL7 OSBPL8 OSGEPL1 OSMR OVGP1 OXSM P2RY14 PAAF1 PADI4 PAF1 PAGE4 PAICS PAK1IP1 PAK3 PAN2 PAN3 PANX1 PAOX PAPLN PAPSS1 PARP16 PARP2 PARP3 PARS2 PATZ1 PCDH12 PCDH18 PCF11 PCGF5 PCMTD2 PCNP PCNT PCSK6 PCYOX1 PDCD11 PDCL PDE10A PDE12 PDE1A PDE4B PDE4D PDE5A PDE7A PDIK1L PDK4 PDP1 PDS5B PDSS1 PDZD2 PDZRN3 PELI3 PER3 PFKFB1 PFKFB2 PFKP PGAM5 PGK1 PGR PHC2 PHF21A PHGDH PHKA2 PHKG1 PHLDA1 PHLDA3 PHLPP2 PI15 PI4K2A PI4KB PICALM PIEZO1 PIGG PIGW PIGZ PIK3C2B PIK3IP1 PIKFYVE PIM1 PIM3 PIN4 PITPNA PITPNB PITPNC1 PITX2 PKIG PKN3 PLA2G2A PLAAT1 PLAC8L1 PLAGL2 PLAU PLCL2 PLEKHA1 PLEKHA6 PLEKHF1 PLEKHG1 PLEKHH3 PLEKHN1 PLEKHO1 PLIN2 PLK2 PLSCR1 PLXNA2 PLXNC1 PMAIP1 PMM2 PMP22 PMS1 PNO1 PNP PNPLA5 PNPLA8 POC5 POFUT2 POGLUT1 POLI POLM POLR1C POLR1G POLR2A POLR2G PON3 POR PPARD PPARGC1A PPEF1 PPFIBP2 PPIE PPIL6 PPM1A PPM1B PPM1D PPM1M PPOX PPP1R15A PPP1R21 PPP1R27 PPP1R7 PPP2CA PPP2R5A PPP4R2 PPRC1 PPTC7 PRDM1 PRELID1 PRG4 PRICKLE1 PRICKLE2 PRIM1 PRKACB PRKAG2 PRKCD PRKCE PRKCQ PRKD1 PRKD2 PRKG1 PRMT2 PRNP PROSER1 PROX1 PRPF39 PRPSAP1 PRPSAP2 PRR14 PRRC1 PSIP1 PSMB1 PSMB4 PSMD8 PTGFR PTPN1 PTPN14 PTPRE PTPRG PTPRM PTPRS PTRH2 PUS7L PVR PWWP3B PXDC1 PXT1 PYCR1 PYGO1 PYGO2 QDPR QRICH1 RAB11FIP3 RAB12 RAB15 RAB18 RAB1A RAB22A RAB2B RAB31 RAB35 RAB3IP RAD54B RAD9B RAG1 RALGAPA1 RAMP3 RANBP2 RANBP3 RAPGEFL1 RARA RASA2 RASGEF1B RASGRP3 RASL11B RASSF5 RBBP8 RBBP9 RBFOX1 RBM12 RBM12B RBM14 RBM15 RBM39 RBM48 RBM4B RBPMS RCAN1 RCC2 RCOR3 RDH11 REEP2 RELB RELCH RELT REPS1 RER1 RFESD RFTN1 RFTN2 RFX7 RGS16 RGS2 RHEB RHOBTB1 RHOBTB2 RHOC RHOJ RHOT1 RICTOR RIOK1 RLIM RMI1 RMND5A RNASE1 RNASET2 RND3 RNF115 RNF122 RNF149 RNF150 RNF170 RNF2 RNFT1 RNPC3 RNPEP ROR1 RP9 RPA4 RPRD2 RPS15A RPUSD2 RRAD RRAGC RRAS2 RRH RRN3 RRP12 RRP15 RRP36 RRS1 RTL6 RTN2 RTN4 RUNX1T1 RWDD3 RYBP RYK S100A11 S100A8 S100PBP S1PR1 SAMD13 SAP130 SASS6 SAT1 SBF2 SBK1 SBNO2 SCARB2 SCML1 SCN3B SCN4A SCPEP1 SCRN2 SDC4 SDCBP SEC16B SEC22B SEC61A1 SEH1L SELE SELENOI SEMA4C SEMA5A SEMA6A SEMA6C SEMA6D SENP5 SENP8 SERPINA3 SERPINB1 SERPINB8 SERPINB9 SERPINH1 SERTAD1 SERTAD3 SETD1A SETDB1 SF3A3 SFMBT2 SFPQ SFR1 SGCA SGCD SGCE SGCG SGMS2 SGPP1 SH2B3 SH3BP5 SH3GL1 SH3RF1 SH3YL1 SHCBP1 SIK2 SIN3A SIRT1 SIRT4 SIX1 SKP2 SLAIN1 SLC11A2 SLC12A2 SLC15A4 SLC16A10 SLC16A6 SLC16A9 SLC17A5 SLC18B1 SLC19A2 SLC1A7 SLC20A1 SLC20A2 SLC22A23 SLC22A3 SLC22A4 SLC22A5 SLC25A18 SLC25A33 SLC25A5 SLC26A11 SLC27A1 SLC27A3 SLC2A12 SLC35A5 SLC35E4 SLC35F2 SLC36A1 SLC38A1 SLC38A3 SLC38A4 SLC38A9 SLC39A14 SLC39A6 SLC3A2 SLC44A2 SLC45A3 SLC48A1 SLC4A11 SLC4A2 SLC50A1 SLC66A1 SLC66A2 SLC66A3 SLC6A1 SLC7A1 SLC7A5 SLC7A6 SLC9A6 SLC9A8 SLC9A9 SLC9B2 SLCO2A1 SLCO4A1 SLCO5A1 SLX4 SMAD3 SMARCAL1 SMARCD1 SMC6 SMO SMPDL3A SMYD1 SMYD3 SNAP29 SNAPC1 SNCA SNN SNUPN SNX14 SOAT1 SOCS1 SOCS3 SOCS6 SOCS7 SOD2 SOS1 SOX18 SOX4 SOX8 SP110 SP2 SPAG9 SPATA7 SPATC1 SPATS2 SPCS3 SPEN SPHK1 SPOCD1 SPPL2A SPPL2B SPRR1A SPTSSA SQSTM1 SREK1IP1 SRGAP1 SRGAP3 SRGN SRPK2 SRPK3 SRPX SRSF3 SRXN1 SSBP3 SSH2 ST3GAL1 ST3GAL5 ST6GAL1 ST6GALNAC3 STAB1 STAMBPL1 STARD7 STAT3 STC2 STEAP2 STEAP4 STIL STIM2 STK17B STOM STRADA STRBP STX11 STX12 STX3 STXBP6 SULT1A2 SUN2 SUOX SUPT3H SWT1 SYNJ2 TAB1 TADA1 TAF1A TAF1D TAF5 TAF5L TAGLN2 TAMALIN TAMM41 TAPT1 TARBP1 TAS2R4 TAS2R50 TBATA TBC1D13 TBC1D15 TBC1D9 TBCK TBK1 TBPL1 TBX3 TCEAL8 TCF15 TCF7L2 TDRD6 TEK TESK2 TET1 TEX19 TEX264 TFE3 TFIP11 TFPI TGDS TGFB2 TGFB3 TGIF1 TGM2 THAP11 THAP2 THBD THBS1 THBS3 THRA THRB THYN1 TIAM2 TIMM29 TIMP1 TIMP3 TKT TLCD3A TLE1 TLR4 TM6SF1 TMEM101 TMEM106C TMEM109 TMEM121B TMEM128 TMEM131L TMEM140 TMEM144 TMEM14A TMEM158 TMEM165 TMEM182 TMEM204 TMEM205 TMEM209 TMEM219 TMEM237 TMEM33 TMEM39B TMEM42 TMEM62 TMEM63A TMEM88 TMSB10 TMT1B TMUB2 TNC TNFAIP1 TNFRSF10B TNFRSF12A TNFRSF19 TNFRSF1A TNFRSF1B TNFSF10 TNIK TNRC6C TNS1 TOB2 TOGARAM1 TOP1 TOP3B TP53 TP53BP2 TP53INP2 TP63 TPCN1 TPH1 TPM4 TRAM2 TRAPPC11 TRIM13 TRIM24 TRIM25 TRIM32 TRIM45 TRIM46 TRIM54 TRIM55 TRIM56 TRIM63 TRIM7 TRIM9 TRMT112 TRMT2B TRNT1 TRPM7 TRPS1 TSC1 TSC22D2 TSGA13 TSHZ1 TSHZ3 TSNARE1 TSPAN13 TSPAN5 TTC17 TTC31 TTPAL TTYH2 TUBA1C TUBA4A TUBB6 TUBD1 TUBG1 TUBG2 TUBGCP3 TUBGCP5 TUBGCP6 TUFT1 TXNL4B TXNRD2 UACA UBAP2 UBASH3B UBE2J1 UBE2W UBQLN1 UBR5 UBTF UFSP2 UGCG UGDH UGGT2 UPF3A URB2 USP2 USP21 USP28 USP30 USP31 USP40 USPL1 VAMP1 VANGL2 VASN VCAM1 VDR VEGFA VEZF1 VGLL2 VKORC1 VMA22 VPS36 VPS45 VPS52 VPS54 VRK1 VSIG1 WARS1 WBP2 WDFY1 WDR1 WDR27 WDR3 WDR36 WDR73 WDSUB1 WFS1 WLS WNT5A WNT9A WTAP XIRP1 XPA XPNPEP3 XPO4 XRCC1 YARS1 YES1 YIPF5 YPEL2 YWHAQ YWHAZ ZACN ZBTB1 ZBTB10 ZBTB16 ZBTB3 ZBTB33 ZBTB4 ZBTB40 ZBTB43 ZBTB48 ZC3H6 ZCRB1 ZDHHC13 ZDHHC8 ZFAND5 ZFC3H1 ZFHX3 ZFHX4 ZFP14 ZFP2 ZFP64 ZFYVE27 ZHX3 ZIC1 ZKSCAN4 ZKSCAN5 ZMAT4 ZMAT5 ZMIZ1 ZMYM1 ZMYM2 ZMYM3 ZMYM4 ZMYND8 ZNF133 ZNF136 ZNF148 ZNF174 ZNF175 ZNF18 ZNF184 ZNF207 ZNF211 ZNF235 ZNF25 ZNF250 ZNF273 ZNF280C ZNF318 ZNF326 ZNF346 ZNF362 ZNF367 ZNF385B ZNF395 ZNF41 ZNF425 ZNF441 ZNF451 ZNF460 ZNF500 ZNF518B ZNF526 ZNF552 ZNF556 ZNF558 ZNF571 ZNF573 ZNF574 ZNF585A ZNF585B ZNF586 ZNF589 ZNF596 ZNF606 ZNF618 ZNF621 ZNF623 ZNF658 ZNF662 ZNF671 ZNF7 ZNF75A ZNF76 ZNF764 ZNF77 ZNF784 ZNF789 ZNF791 ZNF800 ZNF821 ZNF839 ZNFX1 ZNHIT3 ZNRF1 ZYX

Column: 41598_2019_40787_MOESM3_ESM.xlsx-B-Gene_Symbol; 41598_2019_40787_MOESM3_ESM.xlsx-C-Gene_Symbol
Caption: genes significantly differentially regulated (P ≤ 0.01) after acute RE (Full List Suppl. File **3A**)  Suppl. File 3
Genes (270): AAGAB ABCA5 ABHD2 ABL2 ACTN1 ADAMTS18 ADAMTS9 ADCY3 AFF4 AHR ALDH1A3 ALPL AMD1 AMPD3 ANO9 ANXA11 ARHGDIA ARL8B ARMC9 ARPP19 ARRDC4 ASAP1 ATF3 ATP11B ATP1A1 ATP1B3 BACH1 BAZ1A BCAR1 BCAR3 BCL2L13 BZW1 CACHD1 CAPN2 CCDC136 CCT2 CD63 CEACAM1 CHD7 CHST15 CHST3 CHSY1 CLIP1 CLMN CNN3 COL4A1 CPAMD8 CRIM1 CRK CSNK1D CTTN CXCL1 DDX21 DEFB123 DGKD DIMT1 DLG5 DNAJA1 DNAJB6 DOK7 DOT1L DTX1 DUSP16 DYRK1A ECE2 EEIG1 EGR2 EIF2AK3 EIF2B4 ELL2 EML4 EPS15L1 ESYT3 ETF1 EYA4 F2RL3 FADS3 FAM110B FAM20C FILIP1 FKBP5 FLNB FOS FRMD6 FSIP1 FSTL4 FURIN GFPT2 GNPDA1 GPRC5B GREM1 GSDME GSK3B GTF2IRD1 HAPLN3 HBP1 HDAC4 HES4 HEYL HIPK2 HK2 HMOX1 IER5L IFITM3 IGF2BP3 IGF2R IL1B IL1R1 IL6R INSIG1 INTS6 IRS2 ITGA2 ITGB3 ITPR3 ITPRIP JOSD1 KCNK3 KCNQ4 KDR KLF10 KLF5 KLF6 LAMA5 LETM1 LIMS1 LITAF LMCD1 LPL LRRC8B MAP3K14 MAP3K6 MAST4 MBP MCTP1 MFHAS1 MICALL2 MIDN MOB3A MPRIP MSI2 MSN MTHFD1L MYH9 NCOA7 NDRG1 NFIL3 NIP7 NOP16 NPC1 NRIP1 NUFIP2 OSBPL8 PAICS PANX1 PCGF5 PCNT PCSK6 PDCD11 PDE12 PDE4B PDE4D PFKFB2 PFKP PGAM5 PHC2 PHLPP2 PI4K2A PICALM PIEZO1 PLEKHA6 PLEKHO1 PLK2 PLXNA2 PMM2 PMP22 PNPLA8 POGLUT1 POLR1G POR PRICKLE2 PRKAG2 PRKCD PRKG1 PTPRE PVR RAB18 RAB31 RAD9B RARA RASGEF1B RASL11B RASSF5 RBBP8 RBPMS RFTN1 RGS2 RHOC RNFT1 SELE SELENOI SERPINA3 SH3BP5 SH3GL1 SH3RF1 SLC15A4 SLC17A5 SLC22A23 SLC36A1 SLC7A1 SLC7A6 SLC9B2 SLCO2A1 SLCO5A1 SMAD3 SMPDL3A SOAT1 SOCS1 SP110 SPAG9 SPATC1 SPEN SPOCD1 SPTSSA SRGAP1 SRGN SRPK2 SRSF3 ST3GAL1 STAB1 STAMBPL1 STAT3 STX3 SYNJ2 TBC1D9 TBX3 TFPI TGIF1 THBS1 TIMP3 TMSB10 TNFRSF1B TNS1 TP63 TRIM55 TRIM9 TSC22D2 TSHZ3 TSPAN5 TUBA1C TUBB6 UBASH3B UBE2J1 UBE2W UGGT2 USP28 VASN VDR WDR36 WNT9A WTAP YES1 ZFAND5 ZFHX3 ZMAT4 ZMIZ1 ZNF280C ZNF367 ZNF385B ZNFX1

Column: 41598_2019_40787_MOESM3_ESM.xlsx-D-Gene_Symbol; 41598_2019_40787_MOESM3_ESM.xlsx-E-Gene_Symbol
Caption: genes significantly differentially regulated (P ≤ 0.01) after acute RE (Full List Suppl. File **3A**)  Suppl. File 3
Genes (216): ABHD16A ABTB2 ACSL6 ACVR2A ADA ADAM19 AGTR1 AIG1 ANGPT1 ANK3 ANKS1A ANKS6 ANO10 APAF1 ARHGAP18 ARK2C ARX ASH2L ATM ATP2B2 BCAS3 BEND5 BLCAP BRWD1 BTN3A2 BTN3A3 C1GALT1C1 CA4 CAPS2 CDKN1C CELSR2 CEP164 CEP85 CHD6 CHD8 CNTLN COG7 CREB1 CTDSP1 CX3CR1 CYP17A1 CZIB DCAF7 DIPK1A DIXDC1 DNM3 DRC8 DROSHA DUT DYNLRB1 EBF1 EBF3 EHMT2 ENOX2 ENTPD5 ERMAP ESR1 EXOSC10 EXTL2 FBXO7 FCSK FEZ1 FHOD1 FILIP1L FIP1L1 FMO2 FXYD6 GAB1 GADD45G GDF10 GET1 GUCY1A1 HDAC9 HIF3A HLF HMCN1 HYLS1 IFT172 IGIP IL12RB1 IL17D IMMP2L INPP5B INTS3 IP6K2 IRF2 JAM2 KCNIP2 KCNK6 KCTD18 KDM2B KDM3A L3MBTL4 LAMA3 LBX1 LENG8 LGI1 LRRTM4 MAPKAPK5 MBLAC2 MED30 MGST2 MTA3 MYH10 MYO10 MYO5C NADSYN1 NANOG NCALD NDRG3 NEDD9 NFATC2 NFIB NR3C2 NRN1 NSD3 NSFL1C NSUN6 NTF3 NUP210 ODAD4 OVGP1 PAF1 PAK3 PAN2 PATZ1 PCDH12 PCF11 PCMTD2 PDZD2 PFKFB1 PHF21A PHGDH PHKA2 PHKG1 PIGG PIK3C2B PIK3IP1 PIKFYVE PLAAT1 PLXNC1 PPP1R7 PRICKLE1 PRKCE PRKD2 PRMT2 PRRC1 QRICH1 RBFOX1 REPS1 RFESD RFX7 RHOT1 RNPEP ROR1 RPS15A RTN2 RUNX1T1 RYK SBF2 SEMA6A SFMBT2 SGCD SLC12A2 SLC1A7 SLC20A2 SLC27A3 SLC35E4 SLC39A6 SLC6A1 SLC9A6 SLX4 SMARCAL1 SMO SMYD1 SMYD3 SPATS2 SSBP3 SSH2 ST6GAL1 STRADA STRBP STXBP6 SWT1 TARBP1 TBK1 TBPL1 TLE1 TM6SF1 TMEM101 TMEM131L TMEM144 TMEM39B TNIK TRMT2B TSNARE1 UBAP2 UBTF WDR27 WFS1 WLS XPO4 ZBTB4 ZBTB40 ZC3H6 ZHX3 ZIC1 ZMYND8 ZNF148 ZNF346 ZNF571 ZNF658 ZNF671 ZNF7 ZNF789 ZNRF1
